Paper: PMC3021579
Source: Rummagene, which extracts columns of genes from supplementary tables. Genes are given as human symbols even where the study used another organism, and not in the table's order.

Column: mv-v17-159.nxml--Primer_names
Caption: We therefore focused on genes which encode extracellular proteins, especially growth factors and cytokines. **Table 2**  UVB-irradiation induced changes in gene expression whose products located in extracellular spaceGeneESM1SERPINB2IL1BAREGLAMB3GDF15PTX3TFPI2TNFSF4FRZBEDN1TAGLN3CCL26HBEGFIL6STC1FSTTGFB3
Genes (8): EGFR, AREG, TGFBR1, TGFBR2, EGF, CRYAA, GDF15, ACTB

Column: mv-v17-159.nxml--Unnamed_0
Genes (18): EDN1, AREG, SERPINB2, TGFB3, CCL26, TAGLN3, PTX3, LAMB3, HBEGF, FST, IL1B, GDF15, ESM1, FRZB, TNFSF4, TFPI2, IL6, STC1
